Paper: PMC5247418
Source: Rummagene, which extracts columns of genes from supplementary tables. Genes are given as human symbols even where the study used another organism, and not in the table's order.

Column: main.nxml--Gene
Caption: a dynamic means of regulation.67 Dysregulation of TJ proteins is observed in IBD patients (**Table 1**)  Major AIEC-Affected Host Junctional Proteins and Mutations Associated With IBDCEACAM6/CD66c/CEAL/NCACLDN2CDH1F11RMYLKCARD15OCLNPARD3TJP1
Genes (8): CDH1, CLDN2, F11R, MYLK, NOD2, OCLN, PARD3, TJP1
